Paper: PMC10623293
Gene lists read by software from the paper's tables and supplementary files (Rummagene). Names were converted to human gene symbols, whatever the organism studied; row order is not kept.

Column: main.nxml--Gene
Caption: identified with the ALAC value ≥ 1, including IL13RA2, MMP1, HCAR3, CSF3, and INHBA (**Table 2**)  Five robust predictive biomarkers are achieved through 50x repeated 10-fold cross-validation LASSOIL13RA2MMP1HCAR3CSF3INHBA
Genes (5): INHBA, CSF3, HCAR3, MMP1, IL13RA2

Column: mmc1.docx-0-Genes
Caption: Multimedia component 1
Genes (9): IL13RA2, KRAS, MMP1, CSF3, HCAR3, CHP2, GAPDH, INHBA, IL6

Column: mmc1.docx-5-Genes
Caption: Multimedia component 1
Genes (13): INHBA, CXCL11, IL6, LCP2, CXCL6, IL1B, C1S, CCL2, SERPINE1, ICAM1, CXCL10, TLR2, CD69

Column: mmc1.docx-6-Genes
Caption: Multimedia component 1
Genes (49): HCLS1, PTGS2, DOK3, CTHRC1, SLA, RIPOR2, FYB1, INHBA, SLC2A3, BCL2A1, CCN4, CHST15, MMP1, BASP1, LILRB2, CYTIP, CSF2RB, TLR8, CD53, PDE4B, CXCL8, WNT5A, SLAMF7, SELL, CYRIA, LRRK2, C5AR1, LCP2, SRGN, KLHL6, NCF2, PI15, CHST11, NIBAN1, HCK, RGS18, SLC2A14, FCGR2A, FCER1G, PTPRC, IL7R, ANGPTL2, LILRA2, MNDA, SAMSN1, LCP1, LY96, LILRB1, TAGAP

Column: mmc1.docx-7-Genes
Caption: Multimedia component 1
Genes (29): CSF3, LILRA3, CXCL6, CXCL5, PTGS2, IL13RA2, MMP1, TFPI2, SELE, IL6, HCAR3, MMP3, BCL2A1, IL11, AQP9, TREM1, TNFAIP6, GAS1, FAP, CHP2, BEST4, INHBA, S100A12, PROK2, CEMIP, CXCL8, PI15, IL24, S100A8
